Paper: PMC8347245
Source: Rummagene, which extracts columns of genes from supplementary tables. Genes are given as human symbols even where the study used another organism, and not in the table's order.

Column: ijms-22-08090.nxml--Gene_Subtype
Genes (12): KCNE1, KCNJ2, CACNA1C, CAV3, KCNH2, SNTA1, SCN5A, KCNQ1, KCNJ5, AKAP9, SCN4B, KCNE2
